Paper: PMC11404293
Gene lists read by software from the paper's tables and supplementary files (Rummagene). Names were converted to human gene symbols, whatever the organism studied; row order is not kept.

Column: eneuro-11-ENEURO.0148-24.2024.nxml-Table_5-Gene_ID
Genes (98): SARAF CAVIN1 FSTL1 HNRNPAB NNAT CDH2 NLRP1 YWHAZ ID3 FTH1 MT-ND6 ATP1B2 COL4A1 MYLK SERPINE1 RTN1 ID4 NUCLEOLIN STMN2 HES4 TTYH1 SLC1A3 FABP5 HOPX CSRP2 ANKRD1 IGFBP3 HLA-DPA1 NTRK2 NEFM H1-2 TPM4 METRN PMEPA1 MGST3 CAV1 CCN2 C1QL1 COL1A1 LY6H H1-4 CHLSN HNRNPU THBS1 TAGLN FABP7 MYH10 HLA-DRA A2M MT-ND4L LGALS3 FILIP1L CRYAB GPM6B MYH9 GPM6A STMN4 FN1 BAALC APOE SACS MDK TPM1 PTGDS CD74 IFITM3 COL4A2 TUBB2B MT-ND5 SMS SPARCL1 HSP90B1 LRRN3 HLA-C CLU TPM3 VAMP2 H1-3 TUBB2A IFITM1 SFRP2 PPDPF PCSK1N ITGB1 TMPO HLA-DRB1 TLN1 VCL CRABP1 S100B EDNRB PTN FAT1 B2M HLA-DPB1 PRSS23 PALLD ITM2C

Column: eneuro-11-ENEURO.0148-24.2024.nxml-Table_6-Gene_ID
Genes (15): IGFBP5 FOS RTN1 MDK MT-ND6 SNCA TUBB2A EEF1A2 PCSK1N TAC1 LY6H NTS SST DST NEFM

Column: eneuro-11-ENEURO.0148-24.2024.nxml-Table_7-Top_astrocyte_progenitor_genes
Genes (19): KIF15 TPX2 LRIG3 H2AC6 H2AC13 FABP5 MPPED2 H3C2 H1-1 H1-5 TNC HES6 H2AC20 H3C6 NUSAP1 PPDPF RAB11B DTYMK E2F5

Column: eneuro-11-ENEURO.0148-24.2024.nxml-Table_7-Unnamed_5
Genes (20): S100A1 HSD17B6 TMX2 FBXO2 GLUL SLC14A1 TMEM176A NTSR2 PADI2 CHI3L1 SLC1A2 NUDT3 HHATL TLR4 RYR3 ALDH1L1 CPE ALDOC ETNPPL GABRA2
